Paper: PMC8946771
Gene lists read by software from the paper's tables and supplementary files (Rummagene). Names were converted to human gene symbols, whatever the organism studied; row order is not kept.

Column: biomolecules-12-00443.nxml--ARTD
Caption: As reported in **Table 2**  Gene cluster database analysis for genes including PARPsPARP5aPARP8PARP9PARP11PARP12PARP14PARP15PARP16Cluster numbering
Genes (16): PARP10, PARP11, PARP12, PARP14, PARP15, PARP16, PARP2, PARP3, PARP4, PARP6, PARP8, PARP9, TIPARP, TNKS, TNKS2, ZC3HAV1
